Paper: PMC9454233
Source: Rummagene, which extracts columns of genes from supplementary tables. Genes are given as human symbols even where the study used another organism, and not in the table's order.

Column: 12891_2022_5804_MOESM1_ESM.docx-0-
Caption: in flexion and extension (Fig. 6). In flexion, the stress in model B reached 259.**1**  Additional file 1: Appendix1. The maximum von stress (MPa) of the titanium plate on each segment. Appendix2. The intradiscal pressure (MPa) of three groups
Genes (5): C7, C3, C5, C6, C4A
